Source: Rummagene, which extracts columns of genes from supplementary tables. Genes are given as human symbols even where the study used another organism, and not in the table's order.

Genes (11): ARG1, VCP, ALAD, TXN, PPIA, TXNDC5, LGALS3, SNAP23, S100A8, CCT2, TUBB4B
Column: main.pdf-3-cell-cell

Genes (5): CAT, UBR4, APEH, APOH, RAB21
Column: main.pdf-3-Unnamed_1

Genes (7): CAPN1, NAPA, FLNA, PRDX6, CYB5R3, RAB5C, HSPA8
Column: main.pdf-3-Unnamed_2

Genes (9): HSPA1A, ENDOD1, AP2M1, VAPA, ERP44, EEF1A1, RAB8A, MYH9, CD59
Column: main.pdf-3-DNM2

Genes (7): TMT1A, TMED10, NSF, MPO, PDCD6IP, ABCC4, CD58
Column: main.pdf-3-vesicle

Genes (166): CAPN1, WIPI2, APEH, SLC40A1, YWHAB, ATP1A1, AP2M1, PITHD1, ATL3, MPO, EEF1A1, TRIM58, APOH, FTH1, EIF2S3, ACTR1A, PSMA7, SH3BGRL2, ATP7A, MYL4, GTPBP1, TPP2, ABCB6, GCLM, GNAI2, PSMC6, ALAD, VAPA, NSF, TNS1, AQP1, GSR, YBX1, FTL, UBA52, PRDX6, UBR4, GAPDH, HUWE1, MYH9, ABCC4, MARK3, SLC30A1, ADD3, PSMC2, ERP44, PIP4K2A, OXSR1, RPLP2, RHCE, RAB8A, SNAP23, TXN, RPL12, P4HB, RNF123, EEF2, CD59, DNAJB2, PIN1, SLC16A1, FECH, TXNL1, CFL1, PRDX2, HNRNPH1, ATP2B4, NCEH1, TMT1A, PPIP5K2, RAB21, CANX, HSPA8, MYL6, ARG1, GYPC, TCP1, GAPVD1, RAB10, PSMD3, HSPD1, AP2B1, CD58, ACTA1, HSPA5, ENDOD1, SEC22B, CYB5R3, LGALS3, MAP2K2, WNK1, OPTN, MTHFD1, FKBP3, BCAM, SLC4A1, CCT2, PSME1, RAB5C, TMED10, CCT6A, CAT, CD55, CARHSP1, CCT3, MYH10, VASP, PSMA3, VCP, TXNDC5, PYCR3, FARSA, CALR, FARSB, FN3K, PA2G4, RDX, ATP5F1A, PSMD4, S100A9, DEFA3, PPIB, ATP2B1, PRKAR1A, RANBP1, S100A8, CCT5, PSMA6, ACHE, PSMC4, MAP2K3, NAP1L1, AK1, TPM1, ZC3HAV1, SLC29A1, DNM2, C2CD2L, PSMA1, ATP5F1B, RAB35, PSMB1, TUBB4B, RAB7A, PDCD6IP, GNAI3, LASP1, PPIA, CCT7, ERMAP, SEMA7A, NAPA, BSG, AGO2, GNA13, PSMD9, RPLP0, RPL10A, HSPA1B, PCMT1, TPM3, RPL7, PCBP1, TUBA1B, FLNA, RNH1
Column: BLOODA_ADV-2022-008673-mmc1.xlsx-Foglio1-Unnamed_2
Caption: Supplemental File 1

Paper: PMC10333744
